Paper: PMC5447391
Source: Rummagene, which extracts columns of genes from supplementary tables. Genes are given as human symbols even where the study used another organism, and not in the table's order.

Column: mmc2.xlsx-SUN1_interactions-Unnamed_1
Caption: Supplementary material
Genes (25): STAG3 HSPA2 SYCE1 TEX12 SUN1 SYNE3 SYCE2 SMC1B STAG1 H3-4 SYCP2 TERF2IP SYCP3 TINF2 REC8 SYCP1 H2AX SMC3 TERF2 STAG2 POT1 UBE2I TERF1 ACD RAD21

Column: mmc2.xlsx-Nodes-Description_of_nodes
Caption: Supplementary material
Genes (26): SYNE3 H3-4 SUN1 TINF2 REC8 TERF1 HSPA2 SYCE2 SYCP2 SMC1B ACD SUN2 RAD21 POT1 SYCE1 UBE2I TERF2IP TERF2 H2AX SMC3 STAG3 STAG2 STAG1 SYCP3 SYCP1 TEX12

Column: mmc2.xlsx-Proteomics-Unnamed_1
Caption: Supplementary material
Genes (9): SMC3 TERF2IP STAG1 H2AX HSPA2 RAD21 STAG2 SYCE1 UBE2I
